Paper: PMC10512735 (part 1 of 2)
Gene lists read by software from the paper's tables and supplementary files (Rummagene). Names were converted to human gene symbols, whatever the organism studied; row order is not kept.

Column: JEX2-2-e106-s002.xlsx-ST1_Tissue_sEVP_proteins-Gene; JEX2-2-e106-s002.xlsx-ST5_Lung_sEVP_proteins-Gene; JEX2-2-e106-s002.xlsx-ST6_Heart_sEVP_proteins-Gene; JEX2-2-e106-s002.xlsx-ST7_Kidney_sEVP_proteins-Gene; JEX2-2-e106-s002.xlsx-ST8_Fat_sEVP_proteins-Gene
Genes (1920): A2M, AACS, AAK1, ABCA1, ABCA2, ABCA3, ABCA5, ABCA6, ABCB4, ABCB5, ABCB6, ABCB7, ABCB8, ABCC3, ABCD2, ABCD3, ABCG2, ABCG5, ABCG8, ABHD3, ABHD6, ABI1, ABI2, ABI3, ABL2, ABR, ACAA1, ACACA, ACAD9, ACADL, ACADM, ACADS, ACE, ACE2, ACLY, ACOD1, ACOT7, ACOX1, ACOX2, ACOX3, ACRBP, ACSF2, ACSL1, ACSL3, ACSL4, ACSL5, ACSL6, ACSM1, ACSM3, ACTC1, ACTG1, ACTN1, ACTN2, ACTN4, ACY1, ACY3, ADAM12, ADAM7, ADAM9, ADAP2, ADARB1, ADARB2, ADCY1, ADCY6, ADCY8, ADCY9, ADD1, ADGRG2, ADGRL3, ADH1A, ADH5, ADK, ADPGK, ADRB2, AGAP2, AGAP3, AGFG1, AGO1, AGRN, AHCY, AHSA1, AHSG, AIFM1, AIFM3, AIMP1, AIMP2, AJAP1, AKAP5, AKAP9, AKR1C3, ALCAM, ALDH2, ALDH5A1, ALDOA, ALDOB, ALDOC, ALG11, ALG2, ALG5, ALG9, ALPK2, AMACR, AMBP, AMFR, AMHR2, AMPD2, AMPD3, AMPH, ANK2, ANKH, ANO1, ANO6, ANXA1, ANXA11, ANXA13, ANXA2, ANXA3, ANXA4, ANXA5, ANXA6, ANXA7, ANXA8, ANXA9, AOC1, AOC3, AP1B1, AP1G1, AP1M1, AP1M2, AP1S1, AP1S2, AP1S3, AP2A1, AP2A2, AP2B1, AP2M1, AP2S1, AP3B2, AP3D1, AP3M2, AP3S1, AP3S2, APC, APEH, APEX1, APH1A, APMAP, APOA1, APOA2, APOA4, APOA5, APOB, APOBEC3H, APOC1, APOC3, APOC4, APOD, APOE, APOH, APOO, APOOL, AQP1, AQP11, AQP2, AQP3, AQP4, AQP5, AQP7, AQR, ARCN1, ARF3, ARF4, ARF5, ARF6, ARHGAP45, ARL1, ARL15, ARL2, ARL3, ARL6IP5, ARL8A, ARL8B, ARMC8, ARPC2, ARPC3, ARPC4, ARPC5, ARRB1, ARSA, ASAH1, ASAH2, ASAP1, ASAP2, ASGR1, ASGR2, ASNS, ASPH, ATCAY, ATG7, ATOX1, ATP4A, ATP5ME, ATP5MG, ATP5MK, ATP5PD, ATP5PF, ATP6AP2, ATP6V0A1, ATP6V0C, ATP6V1D, ATP6V1F, ATP9A, ATRN, ATXN10, AUP1, AURKA, AZGP1, B3GALT4, BAAT, BAG4, BAG5, BANF1, BASP1, BAX, BAZ1B, BCAM, BCAP29, BCAP31, BCAT2, BDH1, BDH2, BDP1, BET1, BEX3, BHMT, BHMT2, BICD1, BIN1, BIN2, BLMH, BLVRB, BNIP1, BPI, BPNT1, BRD2, BRK1, BROX, BRWD3, BSN, BST1, BST2, BTAF1, BTBD9, BTD, BZW2, C12orf57, C1QA, C1QB, C1QBP, C1RL, C2, C6orf58, CAB39, CADM1, CADM2, CADM3, CALB1, CALB2, CALM2, CALR, CALU, CAMKV, CAMP, CAND1, CAP1, CAP2, CAPG, CAPZB, CASP6, CASQ1, CASQ2, CASR, CAV1, CAV2, CAV3, CAVIN1, CAVIN2, CBLB, CBR1, CBR3, CBS, CCAR2, CCNB2, CCNY, CCPG1, CCT6A, CD14, CD151, CD177, CD180, CD22, CD2AP, CD300LG, CD302, CD34, CD36, CD38, CD47, CD48, CD5L, CD63, CD68, CD81, CD82, CD9, CD99, CDC37, CDC42, CDC42BPB, CDC73, CDCP1, CDHR2, CDHR3, CDHR5, CDIPT, CDK1, CDK5, CDO1, CDS1, CDS2, CDSN, CEMIP2, CENPE, CEP89, CEP95, CEPT1, CERS2, CETN2, CFAP57, CFB, CHADL, CHD1L, CHD6, CHDH, CHERP, CHIA, CHID1, CHMP3, CHMP5, CHMP6, CHMP7, CHP1, CHPT1, CIAO3, CIB1, CISD1, CISD2, CKAP4, CKAP5, CKLF, CLCC1, CLCN5, CLCNKB, CLDN1, CLIC1, CLIC3, CLIC4, CLIC5, CLINT1, CLRN3, CLU, CLVS1, CMBL, CMC1, CMC2, CMIP, CMPK2, CNDP2, CNIH2, CNIH4, CNN2, CNNM2, CNOT1, CNPY2, CNPY3, CNPY4, CNR1, CNST, CNTN1, COASY, COG2, COG6, COMT, COPA, COPB1, COPB2, COPS4, COPS5, COPS7A, COPS7B, COPS8, COQ9, COTL1, COX15, COX17, COX20, COX5A, COX5B, COX6C, COX7C, CPAP, CPLX1, CPLX2, CPNE1, CPNE2, CPNE3, CPNE4, CPNE5, CPNE6, CPNE7, CPNE8, CPNE9, CPT1A, CPT1B, CPT1C, CPT2, CR1L, CREG1, CREM, CRIP1, CRK, CRPPA, CRYAB, CRYL1, CSAD, CSDE1, CSE1L, CSK, CSN2, CSN3, CSNK2B, CSPG5, CSRP1, CTBP1, CTC1, CTH, CTSA, CTSG, CUBN, CUL1, CUL2, CUL3, CUL4A, CUL4B, CUL5, CUTC, CUZD1, CWC25, CXCR4, CYB5A, CYB5B, CYCS, DAAM1, DAAM2, DAD1, DAG1, DCC, DCLK1, DCTN1, DCTN2, DCTN3, DCXR, DDAH1, DDAH2, DDB1, DDC, DDOST, DDX1, DDX3Y, DDX50, DDX51, DDX59, DDX6, DECR1, DECR2, DEGS1, DERA, DERL1, DET1, DGKB, DHCR7, DHDH, DHRS1, DHRS3, DHRS4, DHRSX, DIP2B, DLD, DLG1, DLG2, DLG4, DMD, DMRT3, DMXL2, DNA2, DNM1L, DNM2, DNPEP, DOC2A, DOCK5, DOCK7, DPEP1, DPEP3, DPM1, DPM3, DPP10, DPP3, DPP4, DPP6, DPP7, DPP8, DPP9, DPYD, DPYS, DRG1, DSG3, DUS3L, DYNC2I1, DYSF, EBP, ECE1, ECH1, ECM1, ECSIT, EDNRA, EEA1, EEF1A1, EEF1B2, EEF1D, EEF1G, EEF2, EFEMP1, EFEMP2, EFHD2, EFR3A, EFR3B, EGFR, EGR4, EHD1, EHD2, EHD3, EHD4, EIF1, EIF3A, EIF3B, EIF3D, EIF3E, EIF3F, ELMO1, ELOB, ELP3, EMB, EMC1, EMC10, EMC2, EMC3, EMC6, EMC7, EMC8, EMP2, ENPP1, ENPP3, ENPP4, ENPP5, ENPP6, EOGT, EOMES, EP300, EPCAM, EPDR1, EPHA2, EPHA4, EPHB3, EPN1, EPN2, EPPK1, EPS15, ERAP1, ERC2, ERG28, ERI1, ERMP1, ERN2, ERO1A, ERO1B, ERP29, ERP44, ERVMER34-1, ESAM, ESRRB, ESYT1, ESYT2, EVA1A, EVC, EVPL, EXOC2, EXOC3, EXOC4, EXOC7, EXOC8, F11R, F13A1, FAAH, FABP1, FABP2, FABP4, FABP5, FADS1, FADS2, FADS6, FAM234A, FAM3C, FARP1, FAS, FBLL1, FBLN1, FBLN2, FBLN5, FBN1, FBN2, FBXO2, FBXO41, FBXO6, FCGR1A, FCHO2, FCSK, FDPS, FERMT3, FGF12, FGFR4, FGGY, FGL1, FHAD1, FHL1, FIS1, FITM1, FITM2, FKBP2, FKBP4, FKBP9, FLNA, FLNB, FLNC, FLOT1, FLOT2, FMN2, FMNL3, FMO1, FMO2, FMO5, FN1, FNIP1, FNTA, FOLH1, FOLR1, FOLR2, FRK, FRRS1, FSCN1, FSD1, FTCD, FURIN, FUT8, FXYD1, FXYD3, FXYD5, FXYD6, FYN, FZD7, G6PC1, G6PC3, G6PD, GAA, GAK, GALC, GALM, GALNS, GANAB, GAS7, GATM, GBA2, GBP2, GCH1, GCKR, GCNT1, GDE1, GDPD1, GDPD5, GET4, GFRA1, GGT1, GGT5, GGT7, GHITM, GID8, GIPC2, GIT1, GLB1L, GLIPR2, GLOD4, GLOD5, GLYAT, GMFB, GMPPA, GMPPB, GMPR, GMPR2, GNA11, GNA12, GNA13, GNA14, GNA15, GNAI1, GNAI2, GNAI3, GNAL, GNAO1, GNAQ, GNAZ, GNB1, GNL1, GNMT, GNPNAT1, GNS, GOSR2, GP1BB, GPAA1, GPD1L, GPD2, GPHN, GPM6A, GPM6B, GPNMB, GPRC5A, GPT, GPX1, GPX3, GPX5, GRHPR, GRIA1, GRIA2, GRIA3, GRID1, GRIK1, GRIK3, GRIK4, GRIK5, GRM1, GRM2, GRM3, GRM5, GRM7, GRM8, GRN, GSDMA, GSK3B, GSPT2, GSTA1, GSTA3, GSTA4, GSTK1, GSTM1, GSTM2, GSTM4, GSTM5, GSTO1, GSTP1, GSTT1, GSTT2, GSTZ1, GSX1, GUCY2C, GYS1, GYS2, HACD2, HACD3, HACL1, HACL2, HADHA, HADHB, HAGH, HAO2, HCCS, HCK, HCN2, HDAC6, HDHD2, HELZ, HEXA, HEXB, HEXD, HFE, HGD, HGS, HHATL, HIC2, HID1, HIF3A, HINT3, HK1, HK2, HLA-DMA, HM13, HMCN2, HMGB1, HMOX2, HNMT, HNRNPC, HNRNPF, HNRNPK, HNRNPM, HNRNPU, HOGA1, HOOK1, HPCA, HPD, HPRT1, HPS3, HRG, HSBP1, HSPA5, HSPA9, HSPB1, HSPB6, HTRA1, HTRA2, HTT, HYAL2, HYKK, HYOU1, IAH1, ICAM1, ICAM2, IDE, IDH3A, IDI1, IGF2R, IGSF8, IL20, ILF2, ILK, IMMT, IMPA1, INF2, ING3, INMT, INSR, INSRR, INVS, IPO4, IPO5, IPO7, IPO9, IQCC, IRGM, ISOC1, IST1, ISYNA1, ITCH, ITIH1, ITIH2, ITIH3, ITIH4, ITM2B, ITPA, ITPKA, ITPR1, ITPR2, ITPR3, ITSN2, IVD, JAK1, JAM3, JCHAIN, JTB, KALRN, KANK2, KCNA1, KCNA2, KCNA3, KCNA4, KCNA6, KCNC1, KCNJ3, KCNK1, KCNV1, KCP, KCTD1, KDSR, KHK, KIF1A, KIF2A, KIF5B, KIF5C, KIF7, KIFAP3, KIT, KLC1, KLC2, KMO, KNG1, KPNB1, KRT7, KRT8, KRT82, KRTAP1-1, KYAT3, KYNU, LACTB, LAMA2, LAMA3, LAMA4, LAMA5, LAMB1, LAMB2, LAMB3, LAMC1, LAMP1, LAMP2, LAMP3, LAMP5, LASP1, LAT2, LBR, LCAT, LCN8, LCP1, LDHA, LDHB, LDHC, LEMD2, LEMD3, LETM1, LGI1, LGMN, LHPP, LIFR, LIMS1, LIN7A, LIN7C, LMAN1, LMAN2, LMBRD1, LMF1, LMF2, LMNA, LMOD2, LOXL1, LPAR1, LPIN3, LRAT, LRBA, LRCH1, LRP1, LRP2, LRP4, LRRC1, LRRC7, LRRN4, LTBP4, LY6D, LY6E, LY6H, LY6S, LY86, LYL1, LYN, LYNX1, LYPD3, LYST, MACF1, MADD, MAGT1, MAL2, MANBA, MANF, MAP10, MAP1A, MAP1B, MAP6, MAPT, MARK1, MARK2, MAST3, MAT2B, MAVS, MBL2, MBOAT7, MBP, MCAM, MCAT, MCEE, MCFD2, MCM9, MCTS1, MCU, MCUR1, MEAK7, MEF2C, MEIS1, MEP1A, MEP1B, MESD, MEST, MFAP2, MFAP4, MFAP5, MFF, MFGE8, MFSD1, MGAT1, MGAT2, MGLL, MGRN1, MGST1, MGST3, MIA3, MICOS13, MIF, MIOX, MLC1, MLEC, MMGT1, MOB1B, MOB4, MOGS, MON2, MPC1, MPC2, MPEG1, MPI, MPP2, MPP3, MPP7, MPV17, MRC1, MRC2, MRM1, MRM2, MROH7, MRS2, MSH2, MSH3, MSH6, MSMO1, MSRA, MT-ATP6, MT-CO1, MT-CO2, MT-CO3, MT-CYB, MTAP, MTCH1, MTCH2, MTDH, MTFP1, MTM1, MTMR1, MTOR, MTPAP, MTX2, MUC1, MUC13, MUC4, MVP, MYADM, MYCBP, MYG1, MYH1, MYH10, MYH14, MYH6, MYH7B, MYH8, MYH9, MYL3, MYL6, MYLK, MYO15A, MYO1B, MYO1C, MYO1D, MYO1E, MYO1F, MYO5A, MYO7B, MYO9B, MYOF, MYOM1, NAA15, NAA25, NACA, NAGK, NAGPA, NAMPT, NAPSA, NAT8, NBEA, NCALD, NCAM1, NCAM2, NCAN, NCDN, NCEH1, NCKAP1, NCLN, NCS1, NDRG1, NDRG2, NDRG3, NDRG4, NEDD4, NEFM, NEK2, NF1, NFASC, NGEF, NIBAN1, NID1, NID2, NINJ1, NIPA1, NIT1, NIT2, NLRC4, NLRX1, NME1, NME2, NMT1, NOL3, NOMO1, NOX4, NPC1, NPC2, NPM1, NPM3, NPNT, NPR1, NPR2, NPR3, NPTN, NQO2, NRCAM, NRDC, NRK, NRN1, NRP1, NSDHL, NSF, NT5C, NT5C3A, NTM, NTMT1, NUCB1, NUCB2, NUDC, NUDT3, NUDT6, NUDT7, NUMB, NUTF2, OAT, OBP2A, OCLN, OCRL, OGT, OLA1, OLFM4, OLIG3, OMG, OPA1, OPA3, OPLAH, ORM1, OS9, OSBP, OSTC, OSTF1, OSTM1, OTC, OTOF, OTUB1, OXR1, OXSR1, P2RX1, P2RX4, P2RX7, P2RY12, P3H3, P4HB, PA2G4, PABPC1, PACS1, PADI2, PAFAH1B1, PAK5, PALM, PALM2AKAP2, PALS1, PAQR7, PAQR9, PARD3B, PARK7, PARP1, PARPBP, PARVA, PARVB, PASK, PATE4, PATJ, PBDC1, PCBP1, PCBP2, PCCB, PCSK9, PDCD6, PDE1A, PDE1B, PDE2A, PDE4D, PDE5A, PDGFD, PDIA3, PDIA4, PDIA5, PDIA6, PDPK1, PDXK, PEA15, PEBP1, PECAM1, PECR, PEF1, PEPD, PEX5L, PFDN1, PFDN5, PFDN6, PGAM1, PGAM2, PGAM5, PGAP1, PGAP2, PGK1, PGM1, PGM3, PGP, PHB1, PHB2, PHEX, PHGDH, PI4KA, PICK1, PIDD1, PIGC, PIGK, PIGR, PIGS, PIGT, PIMREG, PKD2, PKP1, PKP4, PLAC8, PLCB1, PLCB3, PLCD1, PLCH1, PLCH2, PLCL2, PLD1, PLD2, PLD3, PLEC, PLET1, PLK1, PLP2, PLPBP, PLPP3, PLPPR1, PLPPR2, PLPPR4, PLS1, PLS3, PLVAP, PMM1, PMM2, PNPO, POC5, PODXL, PON1, PON2, PON3, POSTN, PPIA, PPIB, PPIC, PPID, PPIP5K2, PPM1E, PPM1H, PPME1, PPP1CA, PPP1CB, PPP1R3A, PPP2R1A, PPP5C, PPT1, PRDX1, PRDX2, PRDX3, PRDX4, PRDX5, PRDX6, PREB, PRELP, PREP, PREX1, PREX2, PRG2, PRG4, PRMT1, PROC, PROM1, PROM2, PRPS1, PRRT1, PRRT2, PRRT3, PRSS2, PRSS50, PRUNE1, PSCA, PSD3, PSMD1, PSMD2, PSMD3, PSMD5, PSMD6, PSMD7, PSMD8, PSME1, PSME2, PSME4, PSMG2, PTBP1, PTER, PTGES2, PTGFRN, PTGIS, PTGR1, PTGR2, PTK2, PTK2B, PTK7, PTMA, PTMS, PTOV1, PTPA, PTPRA, PTPRC, PTPRD, PTPRE, PTPRF, PTPRG, PTPRJ, PTPRS, PTS, PTTG1, PURA, PXDN, PXMP2, PYGB, PYGL, PYGM, QDPR, QSOX1, RAB10, RAB12, RAB13, RAB14, RAB18, RAB1A, RAB1B, RAB21, RAB23, RAB2A, RAB2B, RAB35, RAB3A, RAB3B, RAB3C, RAB3D, RAB4A, RAB4B, RAB5A, RAB5B, RAB5C, RAB6A, RAB6B, RAB7A, RAB8A, RAB8B, RABL3, RAC1, RAC3, RAD54L2, RALA, RALB, RAMP1, RAMP2, RAN, RAP1A, RAP1B, RAP2A, RAP2B, RAP2C, RASA3, RASEF, RBBP5, RBX1, RCN1, RCN2, RCN3, RDH11, RDH16, RDH5, REC8, RECQL5, REEP5, REEP6, REPS2, RER1, RETN, REV1, RFTN2, RFX2, RGCC, RGN, RGS17, RGS20, RGS6, RGS7, RGS7BP, RHBG, RHCG, RHEB, RHOA, RHOB, RHOC, RHOG, RIC8A, RIDA, RIMS2, RIN1, RINT1, RLBP1, RNF13, ROCK1, ROCK2, ROGDI, ROMO1, RP2, RPL14, RPN1, RPN2, RRAGA, RRAGC, RRAS, RRAS2, RSU1, RTKN2, RTN1, RTN2, RTN3, RTN4, RUFY3, RUNX1, RYR2, RYR3, S100A6, S100B, S100G, S1PR1, S1PR2, SAA1, SAA2, SACM1L, SACS, SAMM50, SAR1A, SAR1B, SARAF, SARDH, SBDS, SBF1, SCAI, SCLT1, SCN1A, SCN1B, SCN2A, SCN2B, SCN4B, SCOC, SCP2, SCPEP1, SCRIB, SCRN1, SCRN3, SDE2, SDF2, SDHA, SDHB, SDSL, SEC62, SEC63, SECISBP2, SELENOI, SELENOO, SELENOP, SELENOT, SEPHS2, SERPINA10, SERPINF1, SERPINF2, SET, SFTPD, SFXN1, SFXN2, SFXN3, SFXN5, SGCA, SGCB, SGCD, SGCE, SGCG, SGPL1, SHPK, SIAE, SIDT1, SIDT2, SIK3, SIKE1, SIL1, SIRPA, SKP1, SLC10A1, SLC10A2, SLC12A7, SLC17A1, SLC17A2, SLC18A2, SLC1A4, SLC25A10, SLC25A15, SLC25A19, SLC25A6, SLC30A1, SLC30A3, SLC30A7, SLC31A1, SLC31A2, SLC32A1, SLC33A1, SLC34A3, SLC37A2, SLC43A2, SLC44A1, SLC44A2, SLC44A3, SLC44A4, SLC51A, SLC60A1, SLC66A3, SLK, SLX4, SMAP1, SMC1A, SMC1B, SMC6, SMDT1, SMG7, SMOC2, SMPD1, SMPDL3A, SNAP91, SND1, SNF8, SNRPD1, SNRPD2, SNRPD3, SNTB1, SNTB2, SNX1, SNX12, SNX19, SNX2, SNX27, SNX3, SNX4, SNX5, SOCS3, SPAG1, SPCS2, SPCS3, SPDYA, SPECC1, SPMAP2L, SPNS1, SPTBN1, SRBD1, SRC, SRP14, SRP19, SRPK1, SRPK2, SRPRA, SRPRB, SRR, SRRT, SSPN, STAB1, STAB2, STAM, STAT3, STBD1, STIM1, STIP1, STK11, STK16, STK26, STK35, STK39, STMN1, STOM, STRC, STRN3, STS, STT3A, STT3B, STUB1, STUM, STX11, STX12, STX16, STX18, STX1A, STX1B, STX3, STX4, STX6, STX7, STX8, SUGT1, SULT1A1, SULT4A1, SUMF1, SUN2, SUOX, SURF1, SURF4, SUSD2, SV2A, SV2B, SV2C, SYK, SYN1, SYN2, SYN3, SYNC, SYNJ1, SYNPR, SYPL1, SYPL2, SYT1, SYT12, SYT2, SYT3, SYT5, SYT7, SYVN1, TACC1, TAF6, TANK, TAOK1, TAOK2, TAOK3, TAP1, TAPBP, TAPT1, TARBP2, TBCA, TBXAS1, TECR, TENM2, TENM4, TERT, TESC, TESK2, TET2, TEX26, TF, TFDP2, TFPT, TFR2, TFRC, TGM1, TGM2, TGM3, TGM4, THBS3, THEM6, THOP1, THRB, THY1, TIGAR, TIMM10, TIMM13, TIMP3, TIPRL, TJP2, TKT, TLCD2, TLN1, TLN2, TLR3, TLR6, TLR7, TM2D2, TMA16, TMC5, TMCO1, TMED1, TMED2, TMED3, TMED4, TMED5, TMED9, TMEM121B, TMEM259, TMEM9, TMOD1, TMOD3, TMX1, TMX2, TMX3, TMX4, TNNC1, TNNT2, TNPO2, TNPO3, TNS2, TOM1, TOMM40, TOR1A, TOR1B, TOR3A, TPBG, TPCN1, TPD52L1, TPM1, TPM2, TPM3, TPM4, TPMT, TPP1, TPP2, TPPP, TPPP3, TPRG1L, TPST1, TPT1, TRABD2B, TRAM1, TRARG1, TREH, TRIM2, TRIM21, TRIM3, TRIM9, TRIO, TRIP10, TRIP12, TRNT1, TRPC6, TRPV2, TRPV4, TSC2, TSN, TSPAN2, TSPO, TTC38, TTC7B, TTLL4, TTPA, TTPAL, TTYH1, TTYH2, TTYH3, TUBGCP6, TUSC3, TWF1, TXNL1, TXNRD1, TXNRD2, TYRP1, U2SURP, UACA, UBA1, UBA3, UBB, UBE2M, UBE2N, UBE2O, UBE2T, UBL3, UBR1, UBR4, UBXN6, UBXN8, UCHL1, UCP1, UGDH, UPK1A, UPK1B, UPK2, UPK3A, UPK3B, UQCR10, UQCR11, UQCRB, UQCRC1, UQCRC2, UQCRH, UQCRQ, USE1, USH1C, USO1, USP9X, VAC14, VAMP1, VAMP2, VAMP3, VAMP4, VAMP5, VAMP7, VAMP8, VAPB, VAT1, VAT1L, VCAN, VCL, VDAC1, VDAC2, VDAC3, VIPAS39, VLDLR, VMP1, VNN1, VPS16, VPS18, VPS28, VPS29, VPS35, VPS36, VPS41, VPS45, VPS51, VPS52, VPS53, VPS54, VPS8, VRK1, VSIR, VSX2, VTI1A, VTI1B, VWA1, VWF, WASF1, WASF2, WASF3, WASL, WBP2, WDR1, WDR11, WDR13, WDR20, WDR26, WDR33, WDR37, WDR47, WDR48, WDR7, WFS1, WLS, WWP1, XDH, XPO1, XPO7, XYLB, YIF1A, YIF1B, YIPF1, YIPF2, YIPF6, YKT6, ZFHX3, ZMPSTE24, ZZEF1

Column: JEX2-2-e106-s002.xlsx-ST2_Overlapp100Vesiclepedia-GENE_SYMBOL_Top_100_Vesilpedia
Genes (100): A2M, ACLY, ACTB, ACTN1, ACTN4, AHCY, ALB, ALDOA, ANXA1, ANXA11, ANXA2, ANXA5, ANXA6, ANXA7, ATP1A1, BSG, C3, CAP1, CCT2, CCT3, CCT4, CCT6A, CCT8, CD63, CD81, CD9, CDC42, CFL1, CLIC1, CLTC, EEF1A1, EEF2, EIF4A1, ENO1, EZR, FASN, FLNA, FLOT1, FN1, GAPDH, GDI2, GNAI2, GNAS, GNB1, GNB2, GPI, GSN, H4C1, H4C11, H4C12, H4C16, H4C2, H4C4, H4C6, H4C8, H4C9, HSP90AA1, HSP90AB1, HSPA5, HSPA8, IQGAP1, ITGB1, KPNB1, KRT1, KRT10, LDHA, LDHB, LGALS3BP, MSN, MYH9, PDCD6IP, PFN1, PGK1, PKM, PPIA, PRDX1, PRDX2, RAB10, RAB5C, RAB7A, RAC1, RALA, RAN, RAP1B, RHOA, SDCBP, SLC3A2, TCP1, TFRC, TLN1, TPI1, TSG101, TUBB4B, UBA1, VCP, YWHAB, YWHAE, YWHAG, YWHAQ, YWHAZ

Column: JEX2-2-e106-s002.xlsx-ST2_Overlapp100Vesiclepedia-31_common_elements_in_Top100_and_Brain_EVPs
Genes (31): ACLY, ACTN1, ACTN4, ALDOA, ANXA1, ANXA2, ANXA5, ANXA6, ANXA7, CAP1, CD63, CD81, CDC42, FLOT1, GNAI2, LDHA, LDHB, MYH9, PGK1, PPIA, PRDX1, PRDX2, RAB10, RAB5C, RAB7A, RAC1, RALA, RAN, RAP1B, RHOA, UBA1

Column: JEX2-2-e106-s002.xlsx-ST2_Overlapp100Vesiclepedia-29_common_elements_in_Top100_and_Heart_EVPs
Genes (29): A2M, ACTN1, ACTN4, ALDOA, ANXA1, ANXA2, ANXA5, ANXA6, ANXA7, CD63, CD81, CD9, CDC42, FLNA, FLOT1, GNAI2, LDHA, LDHB, PGK1, PPIA, PRDX1, PRDX2, RAB10, RAB7A, RAC1, RALA, RAP1B, RHOA, TLN1

Column: JEX2-2-e106-s002.xlsx-ST2_Overlapp100Vesiclepedia-35_common_elements_in_Top100_and_Lung_EVPs
Genes (35): A2M, ACLY, ACTN1, ACTN4, ALDOA, ANXA1, ANXA2, ANXA5, ANXA6, ANXA7, CAP1, CD63, CD81, CD9, CDC42, CLIC1, FLNA, FLOT1, GNAI2, LDHA, LDHB, MYH9, PGK1, PPIA, PRDX1, PRDX2, RAB10, RAB5C, RAB7A, RAC1, RALA, RAP1B, RHOA, TLN1, UBA1

Column: JEX2-2-e106-s002.xlsx-ST2_Overlapp100Vesiclepedia-36_common_elements_in_Top100_and_Fat_EVPs; JEX2-2-e106-s002.xlsx-ST2_Overlapp100Vesiclepedia-36_common_elements_in_Top100_and_Kidney_EVPs
Genes (36): A2M, ACLY, ACTN1, ACTN4, ALDOA, ANXA1, ANXA2, ANXA5, ANXA6, ANXA7, CAP1, CD63, CD81, CD9, CDC42, CLIC1, FLNA, FLOT1, GNAI2, LDHA, LDHB, MYH9, PGK1, PPIA, PRDX1, PRDX2, RAB10, RAB5C, RAB7A, RAC1, RALA, RAN, RAP1B, RHOA, TLN1, UBA1

Column: JEX2-2-e106-s002.xlsx-ST2_Overlapp100Vesiclepedia-34_common_elements_in_Top100_and_Liver_EVPs
Genes (34): A2M, ACLY, ACTN1, ACTN4, ALDOA, ANXA1, ANXA2, ANXA5, ANXA6, ANXA7, CAP1, CD63, CD81, CD9, CDC42, CLIC1, FLNA, GNAI2, LDHA, LDHB, MYH9, PGK1, PPIA, PRDX1, PRDX2, RAB10, RAB7A, RAC1, RALA, RAN, RAP1B, RHOA, TLN1, UBA1

Column: JEX2-2-e106-s002.xlsx-ST2_Overlapp100Vesiclepedia-34_common_elements_in_Top100_and_Serum_EVPs
Genes (34): ACLY, ACTB, ACTN1, ACTN4, ALDOA, ANXA1, ANXA2, ANXA5, ANXA6, ANXA7, CAP1, CD63, CD81, CD9, CDC42, CLIC1, FLNA, FLOT1, GNAI2, LDHA, MYH9, PGK1, PPIA, PRDX1, PRDX2, RAB10, RAB5C, RAB7A, RAC1, RAN, RAP1B, RHOA, TLN1, UBA1

Column: JEX2-2-e106-s002.xlsx-ST3_Brain_sEVP_proteins-Gene; JEX2-2-e106-s002.xlsx-ST4_Liver_sEVP_proteins-Gene
Genes (1887): A2M, AACS, AAK1, ABCA1, ABCA2, ABCA3, ABCA5, ABCA6, ABCB4, ABCB5, ABCB6, ABCB7, ABCB8, ABCC3, ABCD2, ABCD3, ABCG2, ABCG5, ABCG8, ABHD3, ABHD6, ABI1, ABI2, ABI3, ABL2, ABR, ACAA1, ACACA, ACAD9, ACADL, ACADM, ACADS, ACE, ACE2, ACLY, ACOD1, ACOT7, ACOX1, ACOX2, ACOX3, ACRBP, ACSF2, ACSL1, ACSL3, ACSL4, ACSL5, ACSL6, ACSM1, ACSM3, ACTC1, ACTG1, ACTN1, ACTN2, ACTN4, ACY1, ACY3, ADAM12, ADAM9, ADAP2, ADARB1, ADARB2, ADCY1, ADCY6, ADCY8, ADCY9, ADD1, ADGRL3, ADH1A, ADH5, ADK, ADPGK, ADRB2, AGAP2, AGAP3, AGFG1, AGO1, AGRN, AHCY, AHSA1, AHSG, AIFM1, AIFM3, AIMP1, AIMP2, AJAP1, AKAP5, AKR1C3, ALCAM, ALDH2, ALDH5A1, ALDOA, ALDOB, ALDOC, ALG11, ALG2, ALG5, ALG9, ALPK2, AMACR, AMBP, AMFR, AMHR2, AMPD2, AMPD3, AMPH, ANK2, ANKH, ANO1, ANO6, ANXA1, ANXA11, ANXA13, ANXA2, ANXA3, ANXA4, ANXA5, ANXA6, ANXA7, ANXA8, ANXA9, AOC1, AOC3, AP1B1, AP1G1, AP1M1, AP1M2, AP1S1, AP1S2, AP1S3, AP2A1, AP2A2, AP2B1, AP2M1, AP2S1, AP3B2, AP3D1, AP3M2, AP3S1, AP3S2, APC, APEH, APEX1, APH1A, APMAP, APOA1, APOA2, APOA4, APOA5, APOB, APOBEC3H, APOC1, APOC3, APOC4, APOE, APOH, APOO, APOOL, AQP1, AQP11, AQP2, AQP3, AQP4, AQP5, AQP7, AQR, ARCN1, ARF3, ARF4, ARF5, ARF6, ARHGAP45, ARL1, ARL15, ARL2, ARL3, ARL6IP5, ARL8A, ARL8B, ARMC8, ARPC2, ARPC3, ARPC4, ARPC5, ARRB1, ARSA, ASAH1, ASAH2, ASAP1, ASAP2, ASGR1, ASGR2, ASNS, ASPH, ATCAY, ATG7, ATOX1, ATP4A, ATP5ME, ATP5MG, ATP5MK, ATP5PD, ATP5PF, ATP6AP2, ATP6V0A1, ATP6V0C, ATP6V1D, ATP6V1F, ATP9A, ATRN, ATXN10, AUP1, AURKA, AZGP1, B3GALT4, BAAT, BAG4, BAG5, BANF1, BASP1, BAX, BAZ1B, BCAM, BCAP29, BCAP31, BCAT2, BDH1, BDH2, BDP1, BET1, BEX3, BHMT, BHMT2, BICD1, BIN1, BIN2, BLMH, BLVRB, BNIP1, BPNT1, BRD2, BRK1, BROX, BRWD3, BSN, BST1, BST2, BTAF1, BTBD9, BTD, BZW2, C12orf57, C1QA, C1QB, C1QBP, C1RL, C2, C6orf58, CAB39, CADM1, CADM2, CADM3, CALB1, CALB2, CALM2, CALR, CALU, CAMKV, CAMP, CAND1, CAP1, CAP2, CAPG, CAPZB, CASQ1, CASQ2, CASR, CAV1, CAV2, CAV3, CAVIN1, CAVIN2, CBLB, CBR1, CBR3, CBS, CCAR2, CCNB2, CCNY, CCPG1, CCT6A, CD14, CD151, CD177, CD180, CD22, CD2AP, CD300LG, CD302, CD34, CD36, CD38, CD47, CD48, CD5L, CD63, CD68, CD81, CD82, CD9, CD99, CDC37, CDC42, CDC42BPB, CDC73, CDCP1, CDHR2, CDHR5, CDIPT, CDK1, CDK5, CDO1, CDS1, CDS2, CDSN, CEMIP2, CENPE, CEP89, CEP95, CEPT1, CERS2, CETN2, CFAP57, CFB, CHADL, CHD1L, CHD6, CHDH, CHIA, CHID1, CHMP3, CHMP5, CHMP6, CHMP7, CHP1, CHPT1, CIAO3, CIB1, CISD1, CISD2, CKAP4, CKAP5, CKLF, CLCC1, CLCN5, CLCNKB, CLDN1, CLIC1, CLIC3, CLIC4, CLIC5, CLINT1, CLRN3, CLU, CLVS1, CMBL, CMC1, CMC2, CMIP, CMPK2, CNDP2, CNIH2, CNIH4, CNN2, CNNM2, CNOT1, CNPY2, CNPY3, CNPY4, CNR1, CNST, CNTN1, COASY, COG2, COG6, COMT, COPA, COPB1, COPB2, COPS4, COPS5, COPS7A, COPS7B, COPS8, COQ9, COTL1, COX15, COX17, COX20, COX5A, COX5B, COX6C, COX7C, CPAP, CPLX1, CPLX2, CPNE1, CPNE2, CPNE3, CPNE4, CPNE5, CPNE6, CPNE7, CPNE8, CPNE9, CPT1A, CPT1B, CPT1C, CPT2, CR1L, CREG1, CREM, CRK, CRPPA, CRYAB, CRYL1, CSAD, CSDE1, CSE1L, CSK, CSN2, CSN3, CSNK2B, CSPG5, CSRP1, CTBP1, CTC1, CTH, CTSA, CTSG, CUBN, CUL1, CUL2, CUL3, CUL4A, CUL4B, CUL5, CUTC, CUZD1, CWC25, CXCR4, CYB5A, CYB5B, CYCS, DAAM1, DAAM2, DAD1, DAG1, DCLK1, DCTN1, DCTN2, DCTN3, DCXR, DDAH1, DDAH2, DDB1, DDC, DDOST, DDX1, DDX3Y, DDX50, DDX51, DDX59, DDX6, DECR1, DECR2, DEGS1, DERA, DERL1, DET1, DGKB, DHCR7, DHDH, DHRS1, DHRS3, DHRS4, DHRSX, DIP2B, DLD, DLG1, DLG2, DLG4, DMD, DMRT3, DMXL2, DNA2, DNM1L, DNM2, DNPEP, DOC2A, DOCK5, DOCK7, DPEP1, DPM1, DPM3, DPP10, DPP3, DPP4, DPP6, DPP7, DPP8, DPP9, DPYD, DPYS, DRG1, DSG3, DUS3L, DYNC2I1, DYSF, EBP, ECE1, ECH1, ECM1, ECSIT, EDNRA, EEA1, EEF1A1, EEF1B2, EEF1D, EEF1G, EEF2, EFEMP1, EFHD2, EFR3A, EFR3B, EGFR, EGR4, EHD1, EHD2, EHD3, EHD4, EIF1, EIF3A, EIF3B, EIF3E, EIF3F, ELMO1, ELOB, ELP3, EMB, EMC1, EMC10, EMC2, EMC3, EMC6, EMC7, EMC8, EMP2, ENPP1, ENPP3, ENPP4, ENPP5, ENPP6, EOGT, EOMES, EP300, EPCAM, EPDR1, EPHA2, EPHA4, EPHB3, EPN1, EPN2, EPPK1, EPS15, ERAP1, ERC2, ERG28, ERI1, ERMP1, ERN2, ERO1A, ERO1B, ERP29, ERP44, ERVMER34-1, ESAM, ESRRB, ESYT1, ESYT2, EVA1A, EVC, EVPL, EXOC2, EXOC3, EXOC4, EXOC7, EXOC8, F11R, F13A1, FAAH, FABP1, FABP2, FABP4, FABP5, FADS1, FADS2, FADS6, FAM234A, FAM3C, FARP1, FAS, FBLL1, FBLN1, FBLN2, FBLN5, FBN1, FBN2, FBXO2, FBXO41, FBXO6, FCGR1A, FCHO2, FCSK, FDPS, FERMT3, FGF12, FGFR4, FGGY, FGL1, FHAD1, FHL1, FIS1, FITM1, FITM2, FKBP2, FKBP4, FKBP9, FLNA, FLNB, FLNC, FLOT1, FLOT2, FMN2, FMNL3, FMO1, FMO2, FMO5, FN1, FNIP1, FNTA, FOLH1, FOLR1, FOLR2, FRK, FRRS1, FSCN1, FSD1, FTCD, FURIN, FUT8, FXYD1, FXYD3, FXYD5, FXYD6, FYN, FZD7, G6PC1, G6PC3, G6PD, GAA, GAK, GALC, GALM, GALNS, GANAB, GAS7, GATM, GBA2, GBP2, GCH1, GCKR, GCNT1, GDE1, GDPD1, GDPD5, GET4, GFRA1, GGT1, GGT5, GGT7, GHITM, GID8, GIPC2, GIT1, GLB1L, GLIPR2, GLOD4, GLOD5, GLYAT, GMFB, GMPPA, GMPPB, GMPR, GMPR2, GNA11, GNA12, GNA13, GNA14, GNA15, GNAI1, GNAI2, GNAI3, GNAL, GNAO1, GNAQ, GNAZ, GNB1, GNL1, GNMT, GNPNAT1, GNS, GOSR2, GP1BB, GPAA1, GPD1L, GPD2, GPHN, GPM6A, GPM6B, GPNMB, GPRC5A, GPT, GPX1, GPX3, GPX5, GRHPR, GRIA1, GRIA2, GRIA3, GRID1, GRIK1, GRIK3, GRIK4, GRIK5, GRM1, GRM2, GRM3, GRM5, GRM7, GRM8, GRN, GSDMA, GSK3B, GSPT2, GSTA1, GSTA3, GSTA4, GSTK1, GSTM1, GSTM2, GSTM4, GSTM5, GSTO1, GSTP1, GSTT1, GSTT2, GSTZ1, GSX1, GUCY2C, GYS1, GYS2, HACD2, HACD3, HACL1, HACL2, HADHA, HADHB, HAGH, HAO2, HCCS, HCK, HCN2, HDAC6, HDHD2, HELZ, HEXA, HEXB, HEXD, HFE, HGD, HGS, HHATL, HIC2, HID1, HIF3A, HINT3, HK1, HK2, HLA-DMA, HM13, HMCN2, HMGB1, HMOX2, HNMT, HNRNPC, HNRNPF, HNRNPK, HNRNPM, HNRNPU, HOGA1, HOOK1, HPCA, HPD, HPRT1, HPS3, HRG, HSBP1, HSPA5, HSPA9, HSPB1, HSPB6, HTRA1, HTRA2, HTT, HYAL2, HYKK, HYOU1, IAH1, ICAM1, ICAM2, IDE, IDH3A, IDI1, IGF2R, IGSF8, IL20, ILF2, ILK, IMMT, IMPA1, INF2, ING3, INMT, INSR, INSRR, INVS, IPO4, IPO5, IPO7, IPO9, IQCC, IRGM, ISOC1, IST1, ISYNA1, ITCH, ITIH1, ITIH2, ITIH3, ITIH4, ITM2B, ITPA, ITPKA, ITPR1, ITPR2, ITPR3, ITSN2, IVD, JAK1, JAM3, JCHAIN, JTB, KALRN, KANK2, KCNA1, KCNA2, KCNA3, KCNA4, KCNA6, KCNC1, KCNJ3, KCNK1, KCNV1, KCP, KCTD1, KDSR, KHK, KIF1A, KIF2A, KIF5B, KIF5C, KIF7, KIFAP3, KIT, KLC1, KLC2, KMO, KNG1, KPNB1, KRT7, KRT8, KRT82, KRTAP1-1, KYAT3, KYNU, LACTB, LAMA2, LAMA3, LAMA4, LAMA5, LAMB1, LAMB2, LAMB3, LAMC1, LAMP1, LAMP2, LAMP3, LAMP5, LASP1, LAT2, LBR, LCAT, LCP1, LDHA, LDHB, LDHC, LEMD2, LEMD3, LETM1, LGI1, LGMN, LHPP, LIFR, LIMS1, LIN7A, LIN7C, LMAN1, LMAN2, LMBRD1, LMF1, LMF2, LMNA, LMOD2, LPAR1, LPIN3, LRAT, LRBA, LRCH1, LRP1, LRP2, LRP4, LRRC1, LRRC7, LRRN4, LTBP4, LY6D, LY6E, LY6H, LY6S, LYL1, LYN, LYNX1, LYPD3, LYST, MACF1, MADD, MAGT1, MAL2, MANBA, MANF, MAP10, MAP1A, MAP1B, MAP6, MAPT, MARK1, MARK2, MAST3, MAT2B, MAVS, MBL2, MBOAT7, MBP, MCAT, MCEE, MCFD2, MCM9, MCTS1, MCU, MCUR1, MEAK7, MEF2C, MEIS1, MEP1A, MEP1B, MESD, MFAP2, MFAP4, MFAP5, MFF, MFGE8, MFSD1, MGAT1, MGAT2, MGLL, MGRN1, MGST1, MGST3, MIA3, MICOS13, MIF, MIOX, MLC1, MLEC, MMGT1, MOB1B, MOB4, MOGS, MON2, MPC1, MPC2, MPEG1, MPI, MPP2, MPP3, MPP7, MPV17, MRC1, MRM1, MRM2, MROH7, MRS2, MSH3, MSH6, MSMO1, MSRA, MT-ATP6, MT-CO1, MT-CO2, MT-CO3, MT-CYB, MTAP, MTCH1, MTCH2, MTDH, MTFP1, MTM1, MTMR1, MTOR, MTPAP, MTX2, MUC1, MUC13, MUC4, MVP, MYADM, MYCBP, MYG1, MYH1, MYH10, MYH14, MYH6, MYH7B, MYH8, MYH9, MYL3, MYL6, MYLK, MYO15A, MYO1B, MYO1C, MYO1D, MYO1E, MYO1F, MYO5A, MYO7B, MYO9B, MYOF, MYOM1, NAA15, NAA25, NACA, NAGK, NAGPA, NAMPT, NAPSA, NAT8, NBEA, NCALD, NCAM1, NCAM2, NCAN, NCDN, NCEH1, NCKAP1, NCLN, NCS1, NDRG1, NDRG2, NDRG3, NDRG4, NEDD4, NEFM, NEK2, NF1, NFASC, NGEF, NIBAN1, NID1, NID2, NINJ1, NIPA1, NIT1, NIT2, NLRC4, NLRX1, NME1, NME2, NMT1, NOL3, NOMO1, NOX4, NPC1, NPC2, NPM1, NPNT, NPR1, NPR2, NPR3, NPTN, NQO2, NRCAM, NRK, NRN1, NRP1, NSDHL, NSF, NT5C, NT5C3A, NTM, NTMT1, NUCB1, NUCB2, NUDC, NUDT3, NUDT6, NUDT7, NUMB, NUTF2, OAT, OBP2A, OCLN, OCRL, OGT, OLA1, OLFM4, OLIG3, OMG, OPA1, OPA3, OPLAH, ORM1, OS9, OSBP, OSTC, OSTF1, OSTM1, OTC, OTOF, OTUB1, OXR1, OXSR1, P2RX1, P2RX4, P2RX7, P2RY12, P3H3, P4HB, PA2G4, PABPC1, PACS1, PADI2, PAFAH1B1, PAK5, PALM, PALM2AKAP2, PALS1, PAQR7, PAQR9, PARD3B, PARK7, PARP1, PARPBP, PARVA, PARVB, PATE4, PATJ, PBDC1, PCBP1, PCBP2, PCCB, PCSK9, PDCD6, PDE1A, PDE1B, PDE2A, PDE4D, PDE5A, PDGFD, PDIA3, PDIA4, PDIA5, PDIA6, PDPK1, PDXK, PEA15, PEBP1, PECAM1, PECR, PEF1, PEPD, PEX5L, PFDN1, PFDN5, PFDN6, PGAM1, PGAM2, PGAM5, PGAP1, PGK1, PGM1, PGM3, PGP, PHB1, PHB2, PHEX, PHGDH, PI4KA, PICK1, PIDD1, PIGC, PIGK, PIGR, PIGS, PIGT, PIMREG, PKD2, PKP1, PKP4, PLAC8, PLCB1, PLCB3, PLCD1, PLCH1, PLCH2, PLCL2, PLD1, PLD2, PLD3, PLEC, PLET1, PLK1, PLP2, PLPBP, PLPP3, PLPPR1, PLPPR2, PLPPR4, PLS1, PLS3, PLVAP, PMM1, PMM2, PNPO, POC5, PODXL, PON1, PON2, PON3, PPIA, PPIB, PPIC, PPID, PPIP5K2, PPM1E, PPM1H, PPME1, PPP1CA, PPP1CB, PPP1R3A, PPP2R1A, PPP5C, PPT1, PRDX1, PRDX2, PRDX3, PRDX4, PRDX5, PRDX6, PREB, PRELP, PREP, PREX1, PREX2, PRG2, PRG4, PRMT1, PROC, PROM1, PROM2, PRPS1, PRRT1, PRRT2, PRRT3, PRUNE1, PSCA, PSD3, PSMD1, PSMD2, PSMD3, PSMD5, PSMD6, PSMD7, PSMD8, PSME1, PSME2, PSME4, PSMG2, PTBP1, PTER, PTGES2, PTGFRN, PTGIS, PTGR1, PTGR2, PTK2, PTK2B, PTK7, PTMA, PTMS, PTOV1, PTPA, PTPRA, PTPRC, PTPRD, PTPRE, PTPRF, PTPRG, PTPRJ, PTPRS, PTS, PTTG1, PURA, PXDN, PXMP2, PYGB, PYGL, PYGM, QDPR, QSOX1, RAB10, RAB12, RAB13, RAB14, RAB18, RAB1A, RAB1B, RAB21, RAB23, RAB2A, RAB2B, RAB35, RAB3A, RAB3B, RAB3C, RAB3D, RAB4A, RAB4B, RAB5A, RAB5B, RAB5C, RAB6A, RAB6B, RAB7A, RAB8A, RAB8B, RABL3, RAC1, RAC3, RAD54L2, RALA, RALB, RAMP1, RAMP2, RAN, RAP1A, RAP1B, RAP2A, RAP2B, RAP2C, RASA3, RASEF, RBBP5, RBX1, RCN1, RCN2, RCN3, RDH11, RDH16, RDH5, REC8, RECQL5, REEP5, REEP6, REPS2, RER1, REV1, RFTN2, RFX2, RGCC, RGN, RGS17, RGS20, RGS6, RGS7, RGS7BP, RHBG, RHCG, RHEB, RHOA, RHOB, RHOC, RHOG, RIC8A, RIDA, RIMS2, RIN1, RINT1, RLBP1, RNF13, ROCK1, ROCK2, ROGDI, ROMO1, RP2, RPL14, RPN1, RPN2, RRAGA, RRAGC, RRAS, RRAS2, RSU1, RTKN2, RTN1, RTN2, RTN3, RTN4, RUFY3, RUNX1, RYR2, RYR3, S100A6, S100B, S100G, S1PR1, S1PR2, SAA1, SAA2, SACM1L, SACS, SAMM50, SAR1A, SAR1B, SARAF, SARDH, SBDS, SBF1, SCAI, SCLT1, SCN1A, SCN1B, SCN2A, SCN2B, SCN4B, SCOC, SCP2, SCPEP1, SCRIB, SCRN1, SCRN3, SDE2, SDF2, SDHA, SDHB, SDSL, SEC62, SEC63, SECISBP2, SELENOI, SELENOO, SELENOP, SELENOT, SEPHS2, SERPINA10, SERPINF1, SERPINF2, SET, SFTPD, SFXN1, SFXN2, SFXN3, SFXN5, SGCA, SGCB, SGCD, SGCE, SGCG, SGPL1, SHPK, SIAE, SIDT1, SIDT2, SIK3, SIKE1, SIL1, SIRPA, SKP1, SLC10A1, SLC10A2, SLC12A7, SLC17A1, SLC17A2, SLC18A2, SLC1A4, SLC25A10, SLC25A15, SLC25A19, SLC25A6, SLC30A1, SLC30A3, SLC30A7, SLC31A1, SLC31A2, SLC32A1, SLC33A1, SLC34A3, SLC37A2, SLC43A2, SLC44A1, SLC44A2, SLC44A3, SLC44A4, SLC51A, SLC60A1, SLK, SLX4, SMAP1, SMC1A, SMC1B, SMC6, SMDT1, SMG7, SMOC2, SMPD1, SMPDL3A, SNAP91, SND1, SNF8, SNRPD1, SNRPD2, SNRPD3, SNTB1, SNTB2, SNX1, SNX12, SNX19, SNX2, SNX27, SNX3, SNX4, SNX5, SOCS3, SPAG1, SPCS2, SPCS3, SPDYA, SPECC1, SPMAP2L, SPNS1, SPTBN1, SRBD1, SRC, SRP14, SRP19, SRPK1, SRPK2, SRPRA, SRPRB, SRR, SRRT, SSPN, STAB1, STAB2, STAM, STAT3, STBD1, STIM1, STIP1, STK11, STK16, STK26, STK35, STK39, STMN1, STOM, STRC, STRN3, STS, STT3A, STT3B, STUB1, STUM, STX11, STX12, STX16, STX18, STX1A, STX1B, STX3, STX4, STX6, STX7, STX8, SUGT1, SULT1A1, SULT4A1, SUMF1, SUN2, SUOX, SURF1, SURF4, SUSD2, SV2A, SV2B, SV2C, SYK, SYN1, SYN2, SYN3, SYNC, SYNJ1, SYNPR, SYPL1, SYPL2, SYT1, SYT12, SYT2, SYT3, SYT5, SYT7, SYVN1, TACC1, TAF6, TANK, TAOK1, TAOK2, TAOK3, TAP1, TAPBP, TAPT1, TARBP2, TBCA, TBXAS1, TECR, TENM2, TENM4, TERT, TESC, TESK2, TET2, TEX26, TF, TFDP2, TFPT, TFR2, TFRC, TGM1, TGM2, TGM3, TGM4, THBS3, THEM6, THOP1, THRB, THY1, TIGAR, TIMM10, TIMM13, TIMP3, TIPRL, TJP2, TKT, TLCD2, TLN1, TLN2, TLR3, TLR6, TLR7, TM2D2, TMA16, TMCO1, TMED1, TMED2, TMED3, TMED4, TMED5, TMED9, TMEM121B, TMEM259, TMEM9, TMOD1, TMOD3, TMX1, TMX2, TMX3, TMX4, TNNC1, TNNT2, TNPO2, TNPO3, TNS2, TOM1, TOMM40, TOR1A, TOR1B, TOR3A, TPBG, TPCN1, TPD52L1, TPM1, TPM2, TPM3, TPM4, TPMT, TPP1, TPP2, TPPP, TPPP3, TPRG1L, TPT1, TRABD2B, TRAM1, TRARG1, TREH, TRIM2, TRIM21, TRIM3, TRIM9, TRIO, TRIP10, TRIP12, TRNT1, TRPC6, TRPV2, TRPV4, TSC2, TSN, TSPAN2, TSPO, TTC38, TTC7B, TTLL4, TTPA, TTPAL, TTYH1, TTYH2, TTYH3, TUBGCP6, TUSC3, TWF1, TXNL1, TXNRD1, TXNRD2, TYRP1, U2SURP, UACA, UBA1, UBA3, UBB, UBE2M, UBE2N, UBE2O, UBE2T, UBL3, UBR1, UBR4, UBXN6, UBXN8, UCHL1, UCP1, UGDH, UPK1A, UPK1B, UPK2, UPK3A, UPK3B, UQCR10, UQCR11, UQCRB, UQCRC1, UQCRC2, UQCRH, UQCRQ, USE1, USH1C, USO1, USP9X, VAC14, VAMP1, VAMP2, VAMP3, VAMP4, VAMP5, VAMP7, VAMP8, VAPB, VAT1, VAT1L, VCAN, VCL, VDAC1, VDAC2, VDAC3, VIPAS39, VLDLR, VMP1, VNN1, VPS16, VPS18, VPS28, VPS29, VPS35, VPS36, VPS45, VPS51, VPS52, VPS53, VPS54, VPS8, VSIR, VSX2, VTI1A, VTI1B, VWA1, VWF, WASF1, WASF2, WASF3, WASL, WBP2, WDR1, WDR11, WDR13, WDR20, WDR26, WDR33, WDR37, WDR47, WDR48, WDR7, WFS1, WLS, WWP1, XDH, XPO1, XPO7, XYLB, YIF1A, YIF1B, YIPF1, YIPF2, YIPF6, YKT6, ZFHX3, ZMPSTE24, ZZEF1
